Paper: PMC4426843 (part 10 of 10)
Gene lists read by software from the paper's tables and supplementary files (Rummagene). Names were converted to human gene symbols, whatever the organism studied; row order is not kept.

Column: supp_btv023_supplementary_table_3.xls-CLIP_Targets-Zhang
Caption: Supplementary Data
Genes (147): TXNDC5, DCTD, ESS2, ABI2, RNF26, ADAT1, GPATCH8, AGPAT3, CDC42SE2, BACE2, ADAMTS6, MYRF, DGCR2, RPL32, GALNT1, RECQL5, HOXA9, CCT5, URM1, TRAPPC10, SBF1, ZSCAN25, DERL1, PLD1, NSD2, DCP2, CPEB3, ZNF148, SCAMP5, USP36, ACTN4, SNX17, TBC1D20, GALNT10, RBL1, CEMIP2, ZFHX2, POLDIP3, BBX, KCNAB2, ARHGAP26, PPWD1, ABL2, ACOT8, TBL1X, CYFIP1, PSME3, ENPP1, SMARCD1, SF1, ASPNAT, COG5, BRD2, PTPRK, GPD2, ERCC2, EPB41, GPSM1, RNF40, TIMM13, HSPA14, GANAB, BRWD1, OAZ2, FOXO3, GPD1L, KLF7, POFUT1, SHKBP1, DELE1, BNIP1, FLNA, PHETA1, NEK3, PRKCA, BTRC, SLC6A6, SHISA5, APP, TIMM22, NFE2L1, ARF3, SDHD, CBX6, DIDO1, NAV1, STAT3, SCAMP1, NT5C3B, CDS1, ZNF500, ZFP91, KLC2, SCARB1, PPIE, USP22, ZC3H7B, GNA12, SLC7A5, APTX, IDH2, MICOS10-NBL1, MAFK, SIL1, PUM1, MICA, CCSER2, SLC1A5, PPFIA1, DEF8, VPS37B, REPIN1, SLITRK4, RBFOX2, EMP2, NBL1, KPNA1, PIK3C2B, LAMC3, GPSM2, SYK, INPPL1, MEF2D, KAT2A, RNF170, PSMD5, NDUFA13, AFF1, ETV1, SLC25A3, STK24, CASP10, ORMDL3, MGLL, KCTD20, SEPTIN8, LARS2, WASF2, PISD, LSM4, SREK1, PYGO2, BCL9L, IGF2BP1, CLSTN1, AIDA, KCTD2
